Source: Rummagene, which extracts columns of genes from supplementary tables. Genes are given as human symbols even where the study used another organism, and not in the table's order.

Genes (15): ATRX, BRAF, CTNNB1, DAXX, HRAS, KRAS, MEN1, NRAS, PIK3CA, PTEN, RB1, RET, TP53, TSC2, VHL
Column: oncotarget-08-93464.nxml--GENE
Caption: When evaluating tumors with a specific gene alteration frequency of > **3**  Disease progression and overall survival among patients with a variant prevalence >3%Variant frequencyMEN1DAXXATRXTSC2KRASTP53

Genes (6): ATRX, DAXX, KRAS, MEN1, TP53, TSC2
Column: oncotarget-08-93464.nxml--Unnamed_0

Paper: PMC5706811
